Paper: PMC12575239
Gene lists read by software from the paper's tables and supplementary files (Rummagene). Names were converted to human gene symbols, whatever the organism studied; row order is not kept.

Column: Table_3.DOCX-0-Target
Genes (5): CD274 MLH1 MRC1 MSH6 PMS2
